Source: Rummagene, which extracts columns of genes from supplementary tables. Genes are given as human symbols even where the study used another organism, and not in the table's order.

Genes (19): FZD6 FZD5 FZD4 LRP5 DVL1 WNT8B WNT7B WNT5A WNT2 WNT2B SFRP2 FZD3 FZD1 WNT8A SFRP4 WNT3 DVL2 CTNNB1 AXIN1
Column: 41467_2024_55664_MOESM4_ESM.xlsx-Fig_S7A-gene

Paper: PMC11704138
